Paper: PMC10899302
Gene lists read by software from the paper's tables and supplementary files (Rummagene). Names were converted to human gene symbols, whatever the organism studied; row order is not kept.

Column: 13402_2023_859_MOESM1_ESM.docx-2-Gene
Genes (7): ATP5PF DCP1A NDUFA8 NDUFS6 NDUFS8 PABPC1 PUF60
